Gene lists read by software from the paper's tables and supplementary files (Rummagene). Names were converted to human gene symbols, whatever the organism studied; row order is not kept.

Genes (32): BTF3 C11orf98 CCDC124 CCDC86 CHLSN DDX56 EIF2S2 EIF6 EPRS1 FAM120A GNL3 GTPBP1 HNRNPR IGF2BP3 LARP1 MOV10 MYBBP1A NAT10 NMNAT1 NOP16 PTBP1 PURA PURB RALY RBM34 RIGI SRBD1 UPF1 USP10 YTHDC2 ZC3HAV1 ZCCHC3
Column: 42003_2025_7807_MOESM7_ESM.xlsx-Sheet1-Supplementary_Data_5_sgRNA_sequecnes_of_dsRNA_interactome

Genes (822): ABCF1 ABCF2 ACIN1 ACTA1 ACTB ADAR AGK AGO2 AIFM1 AKAP17A AKAP8 AKAP8L AKAP9 ALKBH5 ALYREF ANKRD11 AP3B1 AP3D1 AP3M1 AP3S1 APOOL AQR ARGLU1 ARHGEF18 ARL6IP4 ARMCX3 ASPH ATAD3A ATAD3B ATP1A1 ATP5F1A ATP5F1B ATP5F1C ATP5MG ATP5PO ATXN2 ATXN2L BACC1 BAG2 BCAS2 BCLAF1 BMS1 BRD2 BRD4 BRIX1 BTF3 BTF3L4 BUB3 BUD13 BUD31 C11orf98 C1QBP C1orf35 CAAP1 CACTIN CAPRIN1 CASC3 CBX4 CCAR1 CCAR2 CCDC12 CCDC124 CCDC137 CCDC59 CCDC86 CCDC97 CCNK CCNT1 CD2BP2 CDC40 CDC5L CDC73 CDK11A CDK11B CDK12 CELF1 CEP250 CFAP20 CHERP CHLSN CIRBP CIRSR CISD2 CKAP4 CKAP5 CLASRP CLIP2 CLK2 CMTR1 CNBP COIL COXFA4 CPSF1 CPSF2 CPSF3 CPSF4 CPSF6 CPSF7 CPVL CRNKL1 CRTAP CSNK2A1 CSNK2B CSTF1 CSTF2 CSTF3 CTNNBL1 CTR9 CWC15 CWC25 CWF19L2 CYC1 DARS2 DAZAP1 DCD DDX1 DDX17 DDX18 DDX21 DDX23 DDX27 DDX39B DDX3X DDX41 DDX42 DDX46 DDX47 DDX5 DDX50 DDX56 DDX6 DECR1 DEK DGCR8 DHODH DHX15 DHX16 DHX29 DHX30 DHX35 DHX36 DHX8 DHX9 DIDO1 DIPK2A DKC1 DNAJA1 DNAJA2 DNAJA3 DNAJB6 DNAJC17 DNAJC19 DNAJC8 DROSHA DUSP11 DYNC2I1 DYNC2I2 DYNLL1 EBNA1BP2 EFTUD2 EIF1AX EIF2AK2 EIF2S1 EIF2S2 EIF2S3 EIF4A3 EIF4G1 EIF5B EIF6 ELAVL1 ELAVL2 ELOA ELOF1 EMG1 ENY2 EPB41L4B EPB41L5 EPRS1 ERH EWSR1 EXOG EXOSC2 EXOSC5 FAM120A FAM32A FARSA FARSB FAU FEN1 FIP1L1 FKBP8 FMR1 FNBP4 FRG1 FTSJ3 FUBP1 FUBP3 FUS FXR1 FXR2 FYTTD1 G3BP1 G3BP2 GNL2 GNL3 GOLGB1 GOSR1 GPATCH1 GPATCH11 GPATCH4 GPATCH8 GRN GRSF1 GRWD1 GTF2F1 GTF2F2 GTPBP1 GTPBP4 H1-10 H1-2 H1-4 H2AZ2 H2BC13 H2BC21 H4C16 HAX1 HDGFL2 HERC5 HMGB1 HMMR HNRNPA0 HNRNPA1 HNRNPA2B1 HNRNPA3 HNRNPAB HNRNPC HNRNPD HNRNPDL HNRNPF HNRNPH1 HNRNPH2 HNRNPH3 HNRNPK HNRNPL HNRNPLL HNRNPM HNRNPR HNRNPU HNRNPUL1 HNRNPUL2 HSPA1B HSPA4 HSPA5 HSPA6 HSPA8 HSPA9 HSPB1 HSPD1 HTATSF1 IGF2BP1 IGF2BP2 IGF2BP3 IK IKBIP ILF2 ILF3 IQCB1 IQSEC1 IRS4 ISY1 KHDRBS1 KHDRBS3 KHSRP KNOP1 KPNA2 KRI1 KRR1 LACTB LARP1 LARP4 LARP4B LARP7 LENG8 LEO1 LIN28B LMNA LRPPRC LRRC59 LSM12 LSM14A LSM2 LSM3 LSM4 LSM5 LSM6 LSM7 LSM8 LUC7L LUC7L2 LUC7L3 LYAR MAGOHB MAIP1 MAP4 MAP7D3 MAP9 MATR3 MAZ MCRIP1 MED1 MED14 MED15 MED16 MED17 MED25 MED29 MED4 MED6 MED8 MFAP1 MIF MIOS MOGS MOV10 MPC2 MRPL40 MRPL46 MRPL55 MRPS16 MRPS26 MRPS34 MRPS7 MSI1 MSI2 MSN MTDH MTREX MYBBP1A MYCBP MYEF2 MYH7B MYO5A NACA NAT10 NCBP1 NCBP2 NCBP2AS2 NCBP3 NCOA5 NFKBIL1 NFXL1 NHP2 NIFK NIPSNAP1 NKAP NKAPD1 NKRF NKTR NME2 NMNAT1 NMT1 NOC2L NOC3L NOL12 NOL7 NOL9 NOLC1 NONO NOP10 NOP14 NOP16 NOP2 NOP53 NOP56 NOP58 NOS1AP NPM1 NPM3 NSA2 NSFL1C NUCLEOLIN NUDT21 NUFIP2 NUP42 NVL OAT OGFOD3 P3H1 P4HA1 P4HB PA2G4 PABPC1 PABPC4 PABPN1 PAF1 PAM16 PARP1 PAXBP1 PCBP1 PCBP2 PCBP3 PCF11 PCNP PDCD11 PDCD7 PELP1 PES1 PGAM5 PHB1 PHB2 PHF3 PHF5A PHF6 PHGDH PHRF1 PLEC PLOD1 PLRG1 PML PNISR PNN PNPLA8 POLDIP3 POLR1C POLR1G POLR2A POLR2B POLR2C POLR2D POLR2E POLR2F POLR2G POLR2H POLR2I POLR2J POLR2K POLR2L PPHLN1 PPIA PPIB PPIE PPIG PPIH PPIL1 PPIL3 PPIL4 PPP1CA PPP1CB PPP1CC PPP1R10 PPWD1 PQBP1 PRC1 PRKRA PRP4K PRPF19 PRPF3 PRPF31 PRPF38A PRPF38B PRPF4 PRPF40A PRPF6 PRPF8 PRRC2A PRRC2C PSPC1 PTBP1 PTBP3 PTPMT1 PTPN13 PTRH2 PUF60 PUM2 PURA PURB PWP1 QKI RACK1 RAE1 RALY RAN RBBP6 RBFA RBFOX2 RBM10 RBM14 RBM15 RBM15B RBM17 RBM22 RBM23 RBM25 RBM26 RBM28 RBM3 RBM34 RBM39 RBM4 RBM42 RBM4B RBM5 RBM8A RBMS1 RBMX RBMX2 RBMXL1 RCC2 RECQL5 RFC3 RFC4 RIOX2 RNPC3 RNPS1 RO60 RPF2 RPL10 RPL10A RPL11 RPL12 RPL13 RPL13A RPL14 RPL15 RPL17 RPL18 RPL18A RPL19 RPL21 RPL22 RPL22L1 RPL23 RPL23A RPL24 RPL26 RPL26L1 RPL27 RPL27A RPL28 RPL29 RPL3 RPL30 RPL31 RPL32 RPL34 RPL35 RPL35A RPL36 RPL36A RPL36AL RPL37 RPL37A RPL38 RPL4 RPL5 RPL6 RPL7 RPL7A RPL7L1 RPL8 RPLP0 RPLP1 RPLP2 RPN1 RPRD1A RPRD1B RPRD2 RPS10 RPS11 RPS12 RPS13 RPS14 RPS15 RPS15A RPS16 RPS17 RPS18 RPS19 RPS2 RPS20 RPS21 RPS23 RPS24 RPS25 RPS26 RPS27 RPS27A RPS27L RPS28 RPS29 RPS3 RPS3A RPS4X RPS5 RPS6 RPS6KA4 RPS7 RPS8 RPS9 RPSA RRP1 RRP1B RRP9 RRS1 RSL1D1 RSRC1 RSRC2 RTCB RTRAF RUVBL2 SAFB SAFB2 SAP18 SAP30BP SARNP SART1 SCAF1 SCAF11 SCAF4 SCCPDH SCO1 SEC61G SEH1L SERBP1 SF1 SF3A1 SF3A2 SF3A3 SF3B1 SF3B2 SF3B3 SF3B4 SF3B5 SF3B6 SFMBT1 SFPQ SFSWAP SFXN1 SHMT2 SKIC3 SKIC8 SLC25A1 SLC25A11 SLC25A13 SLC25A24 SLC25A3 SLC25A5 SLC25A6 SLC4A1AP SLIT2 SLTM SLU7 SLX9 SMN2 SMNDC1 SMU1 SNIP1 SNRNP200 SNRNP25 SNRNP27 SNRNP35 SNRNP40 SNRNP48 SNRNP70 SNRPA SNRPA1 SNRPB SNRPB2 SNRPC SNRPD1 SNRPD2 SNRPD3 SNRPE SNRPF SNRPG SNU13 SNW1 SON SPEN SPTBN1 SRBD1 SREK1 SRP14 SRP9 SRPK1 SRRM1 SRRM2 SRRT SRSF1 SRSF10 SRSF11 SRSF12 SRSF2 SRSF3 SRSF4 SRSF5 SRSF6 SRSF7 SRSF8 SRSF9 SSB STAU1 STAU2 STEEP1 STRBP SUB1 SUGP1 SUGP2 SUN2 SUPT6H SYF2 SYNCRIP TAF1 TAF10 TAF12 TAF15 TAF2 TAF4 TAF5 TAF6 TAF8 TAF9B TAMM41 TARDBP TBC1D10B TBL2 TBL3 TCAF1 TCERG1 TCOF1 TECR TERF2 TERF2IP TFB1M TFIP11 THOC1 THOC2 THOC3 THOC5 THOC6 THOC7 THRAP3 TIAL1 TIMM13 TIMM8A TMA16 TMEM177 TOE1 TOP1 TOX4 TP53 TRA2A TRA2B TRIM28 TRIM4 TRIR TSLIG3A TTN TUBA1B TUBB TUBB4B TUBB8 TUFM TXNL4A U2AF1 U2AF2 U2SURP UBAP2L UBL5 UPF1 UPF3B UQCRH USP10 USP39 UTP11 UTP14A UTP18 VDAC1 VDAC2 VDAC3 VIM WBP11 WDR33 WDR5 WDR6 WDR82 WDR83 WRAP53 WTAP XAB2 XIRP2 XRCC5 XRCC6 XRN2 YBX1 YBX3 YLPM1 YTHDC1 YTHDC2 YTHDF1 YTHDF2 YWHAE ZC3H11A ZC3H13 ZC3H14 ZC3H18 ZC3H4 ZC3HAV1 ZCCHC3 ZCCHC8 ZCRB1 ZFR ZMAT2 ZMAT5 ZNF207 ZNF318 ZNF326 ZNF346 ZNF638 ZNF830 ZNF91 ZRANB2
Column: 42003_2025_7807_MOESM9_ESM.xlsx-Fig_1e-Gene_name

Genes (1085): AATF ABCF1 ABCF2 ABT1 ACAD11 ACIN1 ACTA1 ACTB ACTG1 ADAR ADARB1 AFF4 AGGF1 AGK AIFM1 AIMP1 AK2 AKAP17A AKAP8 AKAP8L ALKBH5 ALYREF ANKRD11 ANP32B ANXA1 AP2M1 AP3D1 API5 AQR ARGLU1 ARHGEF2 ARL6IP4 ASPH ATAD3A ATAD3B ATP1A1 ATP2A2 ATP5F1A ATP5F1B ATP5MF ATP5PO ATXN2 ATXN2L BACC1 BAG2 BANF1 BCAS2 BCLAF1 BLM BMI1 BMS1 BOP1 BRD2 BRD3 BRD4 BRD9 BRIX1 BTF3 BUB3 BUD13 BUD31 C11orf98 C19orf47 C1QBP C1orf35 C8orf33 C9orf72 CAAP1 CACTIN CALR CANX CAPN13 CAPRIN1 CBLL1 CBX2 CBX4 CCDC12 CCDC124 CCDC137 CCDC59 CCDC86 CCDC9 CCDC97 CCNK CCNL1 CCNL2 CCNT1 CCNT2 CCT2 CCT3 CCT5 CCT7 CD2BP2 CDC37 CDC40 CDC5L CDC73 CDK11B CDK12 CDK13 CDK9 CEBPZ CEP170 CFAP20 CFL1 CHD5 CHERP CHLSN CIRBP CIRSR CKAP4 CKB CLASP1 CLASP2 CLASRP CLK1 CLK2 CLK3 CLP1 CLTC CMAS CMSS1 COG4 COIL COXFA4 CPSF1 CPSF2 CPSF3 CPSF4 CPSF6 CPSF7 CPVL CREB5 CRNKL1 CSNK1A1 CSNK1D CSNK2A1 CSNK2B CSTF1 CSTF2 CSTF2T CSTF3 CTNNBL1 CTR9 CWC15 CWC22 CWC27 CWF19L2 CYC1 DBR1 DCAF7 DDX1 DDX17 DDX18 DDX21 DDX23 DDX24 DDX27 DDX28 DDX31 DDX39B DDX3X DDX41 DDX42 DDX46 DDX47 DDX49 DDX5 DDX50 DDX51 DDX52 DDX54 DDX55 DDX56 DDX6 DEK DENND5B DERPC DGCR8 DHX15 DHX16 DHX30 DHX35 DHX36 DHX37 DHX57 DHX8 DHX9 DIDO1 DIMT1 DKC1 DNAJA1 DNAJA2 DNAJA3 DNAJB6 DNAJC13 DNAJC19 DNAJC8 DNAJC9 DPM1 DPY30 DRG1 DROSHA DUSP11 DYNC2I1 DYNC2I2 DYNLL1 DYNLL2 DYNLRB1 DYNLT1 E2F8 EBNA1BP2 ECT2 ECT2L EDC4 EEF1G EEF2 EEFSEC EFTUD2 EIF1 EIF1AX EIF2AK2 EIF2S1 EIF2S2 EIF2S3 EIF4A1 EIF4A3 EIF4ENIF1 EIF5A EIF5B EIF6 ELAVL1 ELOA ELOB ELOC ELOF1 EMD ENO1 ENY2 EPB41L5 EPRS1 ERH ESS2 EWSR1 EXOSC1 EXOSC10 EXOSC2 EXOSC3 EXOSC4 EXOSC5 EXOSC6 EXOSC7 EXOSC8 EXOSC9 FAM120A FAM120C FAM131A FAM133B FAM204A FAM32A FAM76B FARSA FAU FBL FBLL1 FGF4 FHIP1A FIP1L1 FMNL1 FMR1 FOCAD FOXG1 FRG1 FTSJ3 FUBP3 FUS FUT4 FXR1 FXR2 G3BP1 G3BP2 GANAB GAPDH GAR1 GCN1 GEMIN2 GIGYF2 GNL2 GNL3 GNL3L GOLGB1 GPATCH1 GPATCH11 GPATCH4 GPATCH8 GPR50 GPX1 GRN GRWD1 GSTP1 GTF2F1 GTF2F2 GTF3C4 GTPBP1 GTPBP10 GTPBP4 GTSE1 H1-10 H1-2 H1-4 H2AC14 H2AC20 H2AC6 H2AZ2 H2BC13 H3-3B H3-7 H3C12 H3C13 H4C16 HABP4 HACD3 HADHA HARS2 HAX1 HCFC1 HDGFL2 HEXIM1 HMGA1 HMGXB4 HNRNPA0 HNRNPA1 HNRNPA2B1 HNRNPA3 HNRNPAB HNRNPC HNRNPD HNRNPDL HNRNPF HNRNPH1 HNRNPH3 HNRNPK HNRNPL HNRNPM HNRNPR HNRNPU HNRNPUL1 HNRNPUL2 HP1BP3 HSD17B12 HSP90AA1 HSP90AB1 HSP90B1 HSPA1B HSPA4 HSPA5 HSPA6 HSPA8 HSPA9 HSPB1 HSPD1 HSPE1 HTATSF1 IARS1 IGF2BP1 IGF2BP2 IGF2BP3 IK ILF2 ILF3 ILKAP IPO5 IQSEC1 IRS4 ISY1 KHDRBS1 KHDRBS3 KHSRP KIF23 KIFC1 KNOP1 KPNA2 KPNB1 KRI1 KRR1 LARP1 LARP4B LARP7 LAS1L LBR LDHA LDHB LENG1 LENG8 LEO1 LMNA LMNB1 LMNB2 LRIG2 LRRC59 LRTM3 LSM1 LSM10 LSM11 LSM12 LSM14A LSM14B LSM2 LSM3 LSM4 LSM5 LSM6 LSM7 LSM8 LUC7L LUC7L2 LUC7L3 LYAR MACROH2A1 MAGED2 MAGI1 MAGOHB MAIP1 MAN1B1 MAP4 MAP7 MAP7D1 MAP7D2 MAP7D3 MAP9 MARK2 MARK3 MARS1 MATR3 MDH2 MED1 MED10 MED11 MED14 MED15 MED16 MED17 MED19 MED21 MED23 MED24 MED26 MED28 MED29 MED4 MED6 MED7 MED8 MED9 MEPCE MFAP1 MGME1 MIF MISP MKI67 MLLT1 MLLT3 MOGS MOV10 MPG MPHOSPH6 MRM3 MRPL10 MRPL11 MRPL12 MRPL16 MRPL40 MRPL46 MRPL50 MRPL55 MRPS17 MRPS22 MRPS26 MRPS27 MRTO4 MSI1 MSN MTA3 MTCL2 MTDH MTPAP MTREX MXRA5 MYBBP1A MYCBP MYEF2 MYH10 MYH9 MYL6 N4BP2L2 NACA NAF1 NAP1L1 NAT10 NCBP1 NCBP3 NCOA5 NDUFA13 NDUFA8 NDUFAB1 NDUFS5 NFKBIL1 NFX1 NHP2 NIFK NIP7 NKAP NKAPD1 NKRF NKTR NLE1 NME2 NMNAT1 NOC2L NOC3L NOC4L NOL6 NOL7 NOL9 NOLC1 NOM1 NONO NOP10 NOP14 NOP16 NOP2 NOP53 NOP56 NOP58 NOP9 NPM1 NPM3 NR1H3 NSA2 NSRP1 NSUN5 NTPCR NUCLEOLIN NUDT21 NUFIP2 NUMA1 NUP153 NUP42 NUSAP1 NVL OGFOD3 OR11H4 OTUD4 P4HA1 P4HB PA2G4 PABPC1 PABPC4 PAF1 PAK1IP1 PAM16 PARD3B PARP1 PARP2 PATL1 PAXBP1 PBXIP1 PCBP1 PCBP2 PCF11 PCID2 PCMT1 PCNP PDCD11 PDCD7 PELP1 PES1 PFN1 PGAM2 PGAM5 PGK1 PHB1 PHC2 PHC3 PHF3 PHF5A PHF6 PHGDH PHRF1 PKM PKP2 PKP4 PLEC PLRG1 PML PNISR PNN PNP POLDIP3 POLR1A POLR1B POLR1C POLR1G POLR2A POLR2B POLR2C POLR2D POLR2E POLR2F POLR2G POLR2H POLR2I POLR2J POLR2K POLR2L POLRMT POM121C POP1 POP7 PPAN PPHLN1 PPIA PPIB PPIE PPIG PPIH PPIL1 PPIL3 PPIL4 PPP1CA PPP1CB PPP1CC PPP1R10 PPP2R1A PPWD1 PQBP1 PRC1 PRDX1 PRDX2 PRDX3 PRDX4 PRKAR2A PRKDC PRKRA PRKRIP1 PRMT1 PRMT5 PRP4K PRPF19 PRPF3 PRPF31 PRPF38A PRPF38B PRPF4 PRPF40A PRPF6 PRPF8 PRR14L PRRC2A PRRC2C PSPC1 PTBP1 PTGES3 PTH2R PTPMT1 PUF60 PUM3 PURA PURB PWP1 PWP2 QPCTL R3HDM4 RACGAP1 RADX RAE1 RALY RAN RANBP1 RARS1 RBBP4 RBBP6 RBFA RBM10 RBM12B RBM14 RBM15 RBM15B RBM17 RBM22 RBM23 RBM25 RBM26 RBM27 RBM28 RBM33 RBM34 RBM39 RBM42 RBM4B RBM5 RBM7 RBM8A RBMX RBMX2 RBMXL1 RCC2 RCN2 RECQL5 REXO4 RFC1 RFC2 RFC3 RFC4 RFC5 RING1 RNF2 RNF41 RNPC3 RNPS1 RO60 RP9 RPA3 RPAP2 RPF2 RPL10 RPL10A RPL11 RPL12 RPL13 RPL13A RPL14 RPL15 RPL17 RPL18 RPL18A RPL19 RPL21 RPL22 RPL22L1 RPL23 RPL23A RPL24 RPL26 RPL27 RPL27A RPL28 RPL29 RPL3 RPL30 RPL31 RPL32 RPL34 RPL35 RPL35A RPL36 RPL36AL RPL37 RPL37A RPL38 RPL4 RPL5 RPL6 RPL7 RPL7A RPL7L1 RPL8 RPLP0 RPLP1 RPLP2 RPN1 RPP30 RPRD1A RPRD1B RPRD2 RPS10 RPS11 RPS12 RPS13 RPS14 RPS15 RPS15A RPS16 RPS17 RPS18 RPS19 RPS2 RPS20 RPS23 RPS24 RPS26 RPS27 RPS27A RPS27L RPS29 RPS3 RPS3A RPS4X RPS5 RPS6 RPS7 RPS8 RPS9 RPSA RRBP1 RRN3 RRP1 RRP12 RRP15 RRP1B RRP7A RRP8 RRP9 RRS1 RSBN1 RSBN1L RSL1D1 RSPH3 RSRC1 RSRC2 RTCA RTCB RTRAF RUSC2 RUVBL1 RUVBL2 S100A11 SAFB SAFB2 SAP18 SAP30BP SART1 SCAF1 SCAF11 SCAF4 SCAF8 SDAD1 SEC16A SEC61A1 SEC61G SERBP1 SETD2 SF1 SF3A1 SF3A2 SF3A3 SF3B1 SF3B2 SF3B3 SF3B4 SF3B5 SF3B6 SFMBT1 SFPQ SFSWAP SGF29 SGPL1 SKIC8 SKP1 SLC25A1 SLC25A11 SLC25A13 SLC25A3 SLC25A4 SLC25A5 SLC25A6 SLC3A2 SLC4A1AP SLTM SLU7 SLX9 SMG6 SMN2 SMNDC1 SMU1 SNIP1 SNRNP200 SNRNP25 SNRNP27 SNRNP35 SNRNP40 SNRNP48 SNRNP70 SNRPA SNRPA1 SNRPB SNRPB2 SNRPC SNRPD1 SNRPD2 SNRPD3 SNRPE SNRPF SNRPG SNU13 SNW1 SOD1 SON SPATS2 SPATS2L SPEN SPICE1 SRBD1 SREK1 SRP14 SRP9 SRPK1 SRPK2 SRRM1 SRRM2 SRRT SRSF1 SRSF10 SRSF11 SRSF12 SRSF2 SRSF3 SRSF4 SRSF5 SRSF6 SRSF7 SRSF8 SRSF9 SSB SSBP1 SSR1 SSR4 STAU1 STAU2 STEEP1 SUB1 SUCLG1 SUGP1 SUGP2 SUN2 SUPT6H SURF6 SYF2 SYMPK SYNCRIP TAF1 TAF10 TAF15 TAF2 TAF4 TAF5 TAF6 TAF7 TAF8 TAF9 TAFAZZIN TARBP2 TARDBP TBC1D10B TBL2 TBL3 TBP TCERG1 TCOF1 TCP1 TDRD3 TECR TERF2 TERF2IP TEX10 TFB2M TFEB TFIP11 THOC1 THOC2 THOC3 THOC5 THOC6 THOC7 THRAP3 TIMM13 TIMM44 TIMM50 TJP1 TJP2 TKT TMPO TOE1 TOP1 TOX4 TP53 TPI1 TRA2A TRA2B TRIM28 TRIM4 TRIR TRMT1L TSLIG2 TSLIG3A TSLIG3B TSR1 TSSC4 TTC33 TTN TUBA1A TUBA1B TUBB TUBB2B TUBB4A TUBB4B TUBB8 TUFM TXN TXNL4A U2AF1 U2AF2 U2SURP UBA1 UBAP2L UBL5 UPF1 UPF3B UQCRH UQCRQ URB1 USP10 USP22 USP39 UTP14A UTP15 UTP18 VDAC1 VDAC2 VIM VIRMA WASL WBP11 WBP4 WDR12 WDR18 WDR3 WDR33 WDR36 WDR43 WDR5 WDR6 WDR77 WDR82 WDR83 WRAP53 WTAP XAB2 XRCC5 XRCC6 XRN2 YBX1 YBX3 YLPM1 YTHDC1 YTHDC2 YTHDF2 YWHAE ZC3H13 ZC3H14 ZC3H15 ZC3H18 ZC3H4 ZC3HAV1 ZCCHC17 ZCCHC3 ZCCHC8 ZCRB1 ZFC3H1 ZFR ZGPAT ZMAT2 ZMAT5 ZNF154 ZNF207 ZNF277 ZNF318 ZNF320 ZNF326 ZNF346 ZNF593 ZNF638 ZNF768 ZRANB2 ZRSR2
Column: 42003_2025_7807_MOESM9_ESM.xlsx-Fig_3c-Gene_name

Genes (1079): AATF ABCF1 ACACA ACAT1 ACIN1 ACLY ACTA1 ACTB ACTG1 ACTL6A ACTN4 ADAR ADARB1 ADNP AFF4 AFG3L2 AGK AHSA1 AIFM1 AK2 AKAP17A AKAP8 AKAP8L AKAP9 AKR1A1 AKR7A2 ALDOA ALKBH5 ALYREF ANP32A ANP32B ANP32E ANXA2 ANXA5 AP2B1 AP2M1 AP3B1 AP3D1 AP3M1 AP3S1 API5 APOBEC3C AQR ARCN1 ARF3 ARGLU1 ARL6IP4 ASH2L ASPH ATAD3A ATAD3B ATP1A1 ATP5F1A ATP5F1B ATP5F1C ATP5IF1 ATP5MF ATP5PD ATP5PO BAG2 BAG4 BANF1 BCAS2 BCLAF1 BMS1 BOP1 BPI BRD2 BRD3 BRD4 BRD9 BRIX1 BSG BTF3 BUB3 BUD13 BUD31 C1QBP C1orf35 C9orf78 CAAP1 CACTIN CACYBP CAD CALR CANX CAPZA1 CASC3 CBX3 CCAR1 CCAR2 CCDC12 CCDC47 CCDC86 CCDC9 CCDC97 CCNL1 CCNL2 CCNQ CCT2 CCT3 CCT4 CCT5 CCT6A CCT8 CD2BP2 CDC40 CDC5L CDC73 CDK11A CDK11B CDK12 CDKN2AIP CFAP20 CFL1 CHD4 CHERP CHTOP CIRBP CIRSR CKAP4 CKB CLASRP CLIC1 CLK1 CLK3 CLK4 CLTC CMPK1 CMSS1 CMTR1 CNBP COIL COPA COPB1 COPE COXFA4 CPNE2 CPNE3 CPSF1 CPSF2 CPSF3 CPSF4 CPSF6 CPSF7 CPVL CRNKL1 CRTAP CSNK1A1 CSNK1D CSNK1E CSNK2A1 CSNK2A2 CSNK2B CSTF1 CSTF2 CSTF3 CTNNBL1 CTR9 CWC15 CWC22 CWC25 CWC27 CWF19L1 CWF19L2 CXXC1 CYC1 DAZAP1 DCAF7 DDX1 DDX17 DDX18 DDX21 DDX23 DDX24 DDX27 DDX39B DDX3X DDX41 DDX42 DDX46 DDX5 DDX50 DDX52 DDX54 DDX56 DEK DERPC DGCR8 DHX15 DHX30 DHX35 DHX36 DHX38 DHX8 DHX9 DIDO1 DIS3 DKC1 DLAT DLD DNAJA1 DNAJA2 DNAJA3 DNAJB6 DNAJC17 DNAJC19 DNAJC8 DNTTIP2 DPM1 DPY30 DROSHA DYNC1H1 DYNLL1 DYNLL2 EBNA1BP2 ECHS1 ECI1 EDC4 EEF1D EEF1G EEF2 EFTUD2 EIF1AX EIF2AK2 EIF2S1 EIF2S3 EIF3A EIF3B EIF3C EIF3D EIF3E EIF3F EIF3G EIF3H EIF3I EIF4A1 EIF4A3 EIF5A EIF5B EIF6 ELAVL1 ELOA ELOF1 EMD EMG1 ENO1 ENY2 EPB41L2 EPRS1 ERH ESS2 ETFA EWSR1 EXOSC1 EXOSC10 EXOSC3 EXOSC4 EXOSC5 EXOSC7 EXOSC9 FAM120A FAM133B FAM76B FASN FAU FBL FHIP1A FIP1L1 FKBP4 FLNA FMR1 FNBP4 FOXG1 FSIP2 FTSJ3 FUBP1 FUBP3 FUS FXR1 FXR2 FYTTD1 G3BP1 G3BP2 GANAB GAPDH GAR1 GARS1 GART GEMIN2 GGCX GLO1 GLUD1 GNB1 GNL2 GNL3 GOLGB1 GPANK1 GPATCH1 GPATCH11 GPATCH8 GPI GPSM1 GPX1 GRN GRWD1 GSTP1 GTF2F1 GTF2F2 GTF2I GTF3C1 GTF3C2 GTPBP1 GTPBP4 H1-10 H1-2 H1-4 H2AC20 H2AC6 H2AZ2 H2BC13 H2BC21 H3-3B H3-7 H3C12 H3C13 H4C16 HACD3 HADHA HADHB HAX1 HCFC1 HDGFL2 HEATR1 HELZ HINT1 HMGB1 HNRNPA0 HNRNPA1 HNRNPA2B1 HNRNPA3 HNRNPAB HNRNPC HNRNPD HNRNPDL HNRNPF HNRNPH1 HNRNPH2 HNRNPH3 HNRNPK HNRNPL HNRNPLL HNRNPM HNRNPR HNRNPU HNRNPUL1 HNRNPUL2 HP1BP3 HSD17B10 HSD17B12 HSP90AA1 HSP90AB1 HSP90B1 HSPA1B HSPA4 HSPA5 HSPA6 HSPA8 HSPA9 HSPB1 HSPD1 HSPE1 HSPH1 HTATSF1 IARS1 IGF2BP1 IGF2BP2 IGF2BP3 IK ILF2 ILF3 IMMT IMP3 IQGAP1 ISY1 KARS1 KHDRBS1 KHDRBS3 KHSRP KIF11 KIF13B KIF1B KIF1C KLHL26 KLHL8 KPNA2 KPNA6 KPNB1 KRI1 KRR1 KRT18 LARP1 LARP7 LARS1 LAS1L LBR LDHA LDHB LENG8 LEO1 LIN28B LMNA LMNB1 LMNB2 LRPPRC LRRC59 LSM10 LSM12 LSM14A LSM2 LSM3 LSM4 LSM5 LSM6 LSM7 LSM8 LUC7L LUC7L2 LUC7L3 LYAR MACROH2A1 MAGED2 MAGI1 MAGOH MAGOHB MAP1B MAP4 MARS1 MATR3 MBNL1 MCCC1 MCCC2 MCM3 MDH2 MEPCE MFAP1 MICOS13 MIF MKI67 MLLT1 MLLT3 MOGS MOV10 MPHOSPH10 MPHOSPH8 MRPL11 MRPL12 MRPL15 MRPL16 MRPS16 MRPS17 MRPS22 MRPS23 MRPS25 MRPS26 MRPS28 MRPS34 MRPS7 MRTO4 MSI1 MSI2 MSN MTA2 MTDH MTHFD1 MTREX MXRA5 MYBBP1A MYCBP MYEF2 MYH10 MYH9 MYL6 NACA NAP1L1 NARS1 NASP NAT10 NCBP1 NCBP2 NCBP3 NCOA5 NDUFA13 NDUFA5 NEDD8 NFKBIL1 NGDN NHP2 NIFK NIP7 NIPSNAP1 NKAP NKRF NKTR NLE1 NME1 NMNAT1 NOC2L NOC3L NOC4L NOL10 NOL11 NOL6 NOL7 NOL9 NOLC1 NOM1 NONO NOP10 NOP14 NOP2 NOP53 NOP56 NOP58 NPM1 NPM3 NR1I3 NRDE2 NSA2 NSUN2 NTPCR NUBP2 NUCKS1 NUCLEOLIN NUDC NUDT21 NUFIP2 NUP133 NUP210 NUP42 NVL NYNRIN P3H1 P4HB PABPC1 PABPC4 PABPN1 PAF1 PAICS PAM16 PARK7 PARP1 PAXBP1 PC PCBP1 PCBP2 PCBP3 PCF11 PCID2 PCMT1 PCNA PCNP PDCD11 PDCD6 PDCD7 PDHB PDIA3 PDIA4 PDIA6 PEBP1 PEF1 PES1 PFN1 PGAM1 PGAM5 PGK1 PHB1 PHB2 PHF3 PHF5A PHF6 PHGDH PHRF1 PIN1 PKM PKP4 PLRG1 PNISR PNN PNP POLDIP3 POLR1C POLR1E POLR1F POLR2A POLR2B POLR2C POLR2D POLR2E POLR2F POLR2G POLR2H POLR2I POLR2J POLR2K POLR2L POLRMT PPAN PPHLN1 PPIA PPIB PPIE PPIG PPIH PPIL1 PPIL3 PPIL4 PPP1CA PPP1CB PPP1CC PPP1R10 PPWD1 PQBP1 PRC1 PRDX1 PRDX2 PRDX3 PRDX4 PRDX6 PRKDC PRKRA PRMT1 PRP4K PRPF19 PRPF3 PRPF31 PRPF38A PRPF38B PRPF4 PRPF40A PRPF6 PRPF8 PRRC2A PSAT1 PSMA5 PSMB2 PSMC2 PSMC4 PSPC1 PTBP1 PTBP3 PTGES3 PUF60 PUM2 PUM3 PURA PURB PWP1 PWP2 PYCR2 QKI QPCTL RACGAP1 RACK1 RAD21 RADX RAE1 RALY RAN RANBP1 RARS1 RBBP4 RBBP6 RBBP7 RBFOX2 RBM10 RBM12B RBM14 RBM15 RBM15B RBM17 RBM20 RBM22 RBM23 RBM25 RBM26 RBM27 RBM28 RBM3 RBM34 RBM39 RBM42 RBM4B RBM5 RBM7 RBM8A RBMS1 RBMS2 RBMX RBMXL1 RCC2 RCN2 RECQL5 REXO4 RFC4 RNF2 RNPC3 RNPS1 RO60 RP9 RPA1 RPA3 RPF1 RPF2 RPL10 RPL10A RPL11 RPL12 RPL13 RPL13A RPL14 RPL15 RPL17 RPL18 RPL18A RPL19 RPL21 RPL22 RPL22L1 RPL23 RPL23A RPL24 RPL26 RPL27 RPL27A RPL28 RPL29 RPL3 RPL30 RPL31 RPL32 RPL34 RPL35 RPL35A RPL36 RPL36AL RPL37 RPL37A RPL38 RPL4 RPL5 RPL6 RPL7 RPL7A RPL7L1 RPL8 RPLP0 RPLP1 RPLP2 RPN1 RPRD1A RPRD1B RPS10 RPS11 RPS12 RPS13 RPS14 RPS15 RPS15A RPS16 RPS17 RPS18 RPS19 RPS2 RPS20 RPS21 RPS23 RPS24 RPS26 RPS27 RPS27A RPS27L RPS29 RPS3 RPS3A RPS4X RPS5 RPS6 RPS7 RPS8 RPS9 RPSA RRN3 RRP1 RRP12 RRP15 RRP1B RRP8 RRP9 RRS1 RSL1D1 RSRC1 RSRC2 RTCA RTCB RTF1 RTRAF RUSC2 RUVBL1 RUVBL2 S100A11 SAFB SAFB2 SAP18 SAP30BP SART1 SART3 SCAF1 SCAF11 SCAF4 SCAF8 SDE2 SEC23A SEC23B SEC61A1 SENP3 SEPTIN2 SERBP1 SERPINH1 SET SETD2 SF1 SF3A1 SF3A2 SF3A3 SF3B1 SF3B2 SF3B3 SF3B4 SF3B5 SF3B6 SFMBT1 SFPQ SFSWAP SFXN1 SFXN3 SHMT2 SKIC8 SKP1 SLC16A1 SLC25A1 SLC25A10 SLC25A11 SLC25A13 SLC25A3 SLC25A5 SLC25A6 SLC38A1 SLC3A2 SLC4A1AP SLTM SLU7 SLX9 SMARCA4 SMARCA5 SMARCC1 SMC1A SMC3 SMC6 SMCHD1 SMN2 SMNDC1 SMU1 SND1 SNIP1 SNRNP200 SNRNP25 SNRNP27 SNRNP35 SNRNP40 SNRNP48 SNRNP70 SNRPA SNRPA1 SNRPB SNRPB2 SNRPC SNRPD1 SNRPD2 SNRPD3 SNRPE SNRPF SNRPG SNU13 SNW1 SOD1 SON SPEN SPTBN1 SRBD1 SREK1 SRP14 SRP9 SRPK1 SRRM1 SRRM2 SRRT SRSF1 SRSF10 SRSF11 SRSF12 SRSF2 SRSF3 SRSF4 SRSF5 SRSF6 SRSF7 SRSF8 SRSF9 SSB SSBP1 SSR1 SSR4 SSRP1 STAU1 STAU2 STEEP1 STOML2 STRAP STRBP SUB1 SUCLG1 SUGP1 SUGP2 SUMO2 SUPT16H SUPT5H SUPT6H SURF6 SYF2 SYMPK SYNCRIP TAF10 TAF15 TAF2 TAF8 TAGLN2 TARBP2 TARDBP TBC1D10B TBCA TBL2 TBL3 TCERG1 TCOF1 TCP1 TECR TERF2 TERF2IP TEX10 TFIP11 THOC1 THOC2 THOC3 THOC6 THOC7 THRAP3 TIAL1 TIMM13 TIMM50 TIMM8A TKT TMED10 TMPO TNRC6B TOE1 TOP1 TOX4 TP53 TPI1 TPP1 TPR TRA2A TRA2B TRAF3 TRAF4 TRIM28 TRIR TSLIG3A TSSC4 TTC33 TTN TUBA1A TUBA1B TUBA1C TUBB TUBB2A TUBB2B TUBB4B TUBB8 TUFM TXN TXNDC5 TXNL4A U2AF1 U2AF2 U2SURP UBA1 UBAP2L UBL5 UCHL1 UPF1 UPF3B UQCRH USP39 USP7 UTP14A UTP15 UTP18 UTP3 UTP4 VDAC1 VDAC2 VIM VIRMA WARS1 WBP11 WBP4 WDR12 WDR3 WDR33 WDR36 WDR43 WDR46 WDR5 WDR75 WDR82 WDR83 WRAP53 WTAP XAB2 XPO1 XRCC5 XRCC6 XRN2 YARS1 YBX1 YBX3 YLPM1 YTHDC1 YTHDC2 YTHDF2 YWHAE YWHAQ YWHAZ ZC3H11C ZC3H13 ZC3H14 ZC3H18 ZC3H4 ZC3HAV1 ZCCHC10 ZCCHC3 ZCCHC8 ZCRB1 ZFR ZMAT2 ZMAT3 ZMAT5 ZNF207 ZNF318 ZNF326 ZNF346 ZNF385A ZNF638 ZNF768 ZNF830 ZRANB2 ZRSR2
Column: 42003_2025_7807_MOESM9_ESM.xlsx-Fig_3e-Gene_name

Genes (32): BTF3 C11orf98 CCDC124 CCDC86 CHLSN DDX56 EIF2S2 EIF6 EPRS1 FAM120A GNL3 GTPBP1 HNRNPR IGF2BP3 LARP1 MOV10 MYBBP1A NAT10 NMNAT1 NOP16 PTBP1 PURA RALY RBM34 RIGI SRBD1 SRPK1 UPF1 USP10 YTHDC2 ZC3HAV1 ZCCHC3
Column: 42003_2025_7807_MOESM9_ESM.xlsx-Fig_4b-sgRNA; 42003_2025_7807_MOESM9_ESM.xlsx-Fig_4d-sgRNA; 42003_2025_7807_MOESM9_ESM.xlsx-Fig_4f-sgRNA

Genes (5): IFIT2 IRF1 IRF7 MX2 RSAD2
Column: 42003_2025_7807_MOESM9_ESM.xlsx-Fig_5d-Samples; 42003_2025_7807_MOESM9_ESM.xlsx-Fig_5e-Samples; 42003_2025_7807_MOESM9_ESM.xlsx-Fig_S6b-sgRNA

Genes (7): DDX56 EIF2S2 EIF6 GNL3 RIGI UPF1 YTHDC2
Column: 42003_2025_7807_MOESM9_ESM.xlsx-Fig_5f-Viral_RNA

Genes (19): BTF3 CHLSN DDX56 EIF2S2 EIF6 EPRS1 FAM120A GNL3 IGF2BP3 MOV10 MYBBP1A NAT10 NMNAT1 NOP16 PURA RIGI UPF1 YTHDC2 ZC3HAV1
Column: 42003_2025_7807_MOESM9_ESM.xlsx-Fig_S6a-sgRNA

Paper: PMC11889100 (part 2 of 2)
